Paper: PMC10807923
Gene lists read by software from the paper's tables and supplementary files (Rummagene). Names were converted to human gene symbols, whatever the organism studied; row order is not kept.

Column: wjon-15-045-s001.xlsx-Supplementary_Table_1-The_Gene_Lists_of_Anoikis
Genes (321): BMF, VEGFA, GLI2, CDKN2A, MAPK3, MET, PLAUR, CXCL12, ITGB1, COL13A1, RB1, XIAP, PDGFRB, LRP1, SDCBP, PAK3, RAC1, PTK2, PRKACA, EEF2K, BAD, HGF, SIRT1, NTRK2, HIF1A, LATS1, IQGAP1, AFP, SMAD4, TRIM31, TNFRSF10B, SFN, BAG1, EPHB6, ETV4, CLDN1, LAMA3, BRMS1, PDGFB, HMOX1, SLC2A1, BIRC3, BAX, E2F1, CAV1, PRP4K, MNX1, MCL1, PTK2B, IL1RAP, PTEN, EEF1A1, PTPN11, MMP2, CEBPB, ATF4, CHEK2, ZBTB7A, VTN, FGF2, NRAS, MMP13, BCL2L15, PYCARD, EPHA2, CASP9, ANKRD13C, ZNF32, CXCR4, CASP8, MTOR, BID, SKP2, GDF2, LGALS3, CCAR2, RHOA, CDK11A, ARHGEF7, BCAR1, CEACAM6, EDIL3, BIRC5, PRKCA, NOX4, RHOB, PAK1, CPT1A, BCL2L11, TIMP1, HRAS, MEGF11, PTK6, UBE2C, EGF, HSP90B1, NTRK1, MYC, CRYAB, IGF1R, CTNNB1, MAPK8, HK2, NTF3, SESN3, PRKCQ, LTB4R2, DAP3, GLUD1, CBL, CCND1, MAP2K1, THBS1, DOCK1, PARP1, PDK4, AR, BRAF, CCN1, MMP11, PLK1, MAVS, MSLN, CEACAM1, CD63, YAP1, INHBB, SNAI2, CCDC178, RPS6KB1, IFI27, OLFM3, PTRH2, CD36, S100A4, ANGPTL2, TSG101, TLR3, CD44, SATB1, DAPK1, PIK3R3, ITGA2, ADCY10, KLF12, KDM3A, SIRT3, BCL2, CTNND1, KDR, CFLAR, NQO1, ILK, SIK2, ANGPTL4, PLG, PTPN1, ELK1, HMGA1, CXCL8, SPINK1, IL17A, IGF1, STAT3, CDH2, CASP3, TNFRSF1A, PIK3CA, CDKN1A, TGFB1, CDH1, CDK11B, TPM1, BST2, ZNF304, PDCD4, CSPG4, MYH9, PIN1, ITGB3, STK11, TRAF2, HMCN1, RBL2, CDH3, SIRPA, DAPK2, ITGA6, TCF7L2, BDNF, SRC, SERPINA1, RAD9A, ANXA5, PIK3R2, AKT1, BAK1, IL6, HAVCR2, BSG, CALR, BMP6, APOBEC3G, SESN2, LMO3, PIK3CB, ERBB2, EDA2R, PLAT, CD24, CLU, BCL2L1, SEMA7A, SOD2, RELA, CCR7, MUC1, MYBBP1A, MTA1, FASLG, ITGA3, PHLDA2, BNIP3, KRAS, CTTN, EIF2AK3, SESN1, MDM2, TP53, PIK3CG, CASP10, ITGAV, PPP2R1A, TLE1, FAS, CDKN3, PPP2CA, ZEB2, AKT3, CASP6, ELANE, PPP2R2A, RIPK1, SP1, PPARG, MAPK1, GRHL2, PLAU, MMP9, LAMB3, LAMC2, SPIB, ROCK1, NOTCH1, CEACAM3, LTF, PPP2R2D, ITGA8, PAK2, ABHD2, NFE2L2, CD151, PRKCI, CDCP1, TLE5, RANBP9, EZH2, FASN, CYCS, CCN6, KL, FADD, ITGB4, PIK3R1, BNIP3L, RAF1, PAK4, ITGA5, TNFRSF12A, AKT2, TUBB3, FN1, MYO5A, MGAT5, LGALS1, TNFSF10, EGFR, CEACAM5, CDKN1B, MAPK11, HTRA1, CEMIP, COL4A2, PBK, LPAR1, CCN2, HRC, VPS37A, MTDH, TWIST1, GLO1, ITPRIP, YWHAZ, PRDX4, RHOG, CPEB2, PPP1R13B, NOTCH3, ABHD4, PTGS2, NAT1, PTHLH, TLN1, PPP2R5A, CSNK2A1, ITGA4, ZEB1, SHC1, BRCA2, SIK1, ABL1

Column: wjon-15-045-s002.xlsx-Sheet1-Gene
Genes (453): NPRL3, TLE4, GSK3B, ERCC8, RASGRP1, INPP4B, NOTCH2, NOTCH3, POLD3, NPRL2, PORCN, CUL3, CDK4, CCND1, TEAD2, GTF2H5, RASGRF1, LRP5, ACVR1B, MPG, PIN1, E2F3, TCF7L2, KDM5A, TLE1, KIT, KRAS, NF1, TGFBR1, MNT, DDB2, PIK3R1, RFC3, HES4, RASA3, WNT2, TOP3B, SPRED2, DNER, MDM2, MUTYH, RPA3, CSNK1D, RAD51C, MSH3, DTX3, POLB, HMCN1, MBD4, SHOC2, EIF4EBP1, PSEN1, CDKN2C, EME1, ICMT, WIF1, GTF2H2, WWC1, FZD5, PPP2R1A, TOP3A, WNT10A, FGFR3, HRAS, DVL1, IRS2, CUL1, RFC1, OGG1, POLD2, PIK3CA, TLE3, ADAM10, MDM4, SEM1, RBPJ, AJUBA, MYC, BARD1, CRB2, POLE4, DKK2, PTPN11, WNT10B, NTRK2, CTBP1, GRB2, MUS81, PDGFRA, BRIP1, PLXNB1, STK11, AKT2, RAD52, RFC2, SHC2, CBL, ERF, PIK3R3, WNT8A, LIG1, FZD10, NTHL1, NF2, RAPGEF2, CUL4A, MLH1, DCHS2, MET, GTF2H4, RASGRP2, POLL, SAP30, RET, RPS6KA3, MAPKAP1, RPTOR, GTF2H1, MLXIPL, ATR, RASGRF2, CBLC, AURKA, TEAD4, KSR1, PRKDC, RASAL3, FZD3, BLM, RPA4, ERCC5, HDAC1, JAG1, AXIN2, CTNNB1, EGFL7, PEBP1, RSPO1, XPC, NEIL3, HES3, FBXW7, DKK1, FHL1, TLE2, MRE11, HEY1, CDKN1B, TCF7, MLST8, FANCE, PSENEN, RASAL1, TCF7L1, WWTR1, RASGRP4, SPRED3, TGFBR2, RB1, PARP2, FANCG, HEY2, RAF1, HIPK2, CBLB, PARP3, WNT1, TSC1, SFRP1, DTX4, RAD51B, STK3, SKP1, NCOR1, DTX3L, ERBB4, POLE2, ADAM17, ALK, CRB3, MAPK1, RPA2, LLGL1, RHEB, AKT3, RPS6KB1, CUL4B, NTRK3, FZD2, APEX2, PSEN2, WNT7A, APH1A, NUMB, MXD4, NRAS, KEAP1, SAV1, DKK4, XRCC6, CDK7, MAML1, CHEK2, RBX1, NHEJ1, SMAD3, MSH6, XRCC2, HES5, MRAS, LFNG, KSR2, DVL3, PDK1, FLT3, WNT5B, NEIL1, PMS2, FZD8, POLM, CDKN1A, INSR, POLD4, FAT2, PIK3R2, LGR4, NEIL2, MAML2, DAB2IP, ERBB2, XRCC5, FZD6, RFNG, DCHS1, DNTT, CHD8, AKT1, YAP1, LEF1, FEN1, POLE, RAD51D, WNT7B, RFC5, MXD3, EP300, LLGL2, CCND2, SPEN, SFRP2, DLK1, FRAT1, ERRFI1, BRCA2, BRAF, CREBBP, SOS1, MAX, CCNH, NDP, SNW1, RAD50, SOST, DLL3, MFAP2, CRB1, RAPGEF1, FANCA, MYCL, WNT9B, XRCC3, NBN, MXD1, LATS2, NTRK1, RAD23A, MOB1A, MLX, RAD51, RFC4, RAD54L, WNT5A, MSH2, MOB1B, TAOK2, NUMBL, NCSTN, RIT1, MXI1, WTIP, MFAP5, CDK6, DCLRE1C, INSRR, GTF2H3, RASA2, SFRP5, RICTOR, ARRDC1, POLD1, CSNK1E, TP53, FANCF, JAG2, PDGFRB, FAT1, AKT1S1, SMAD4, WNT16, FANCL, XRCC1, RAC1, APEX1, WNT3A, FRAT2, JAK2, ARAF, MYCN, DTX2, ERCC4, TAOK3, DDB1, ZNRF3, ITCH, WNT8B, LRP6, PCNA, DEPDC5, FNTB, SPRED1, LZTR1, PALB2, IRS1, CIRSR, SMAD2, BRCA1, NRARP, IGF1R, SSBP1, SHC4, MAP2K2, FGFR1, HEYL, CHEK1, XRCC4, XPA, NFE2L2, FANCC, LIG4, WEE1, ABL1, AMER1, PARP1, RASGRP3, DTX1, RPA1, FZD4, RBPJL, NOTCH1, DLL4, DEPTOR, LATS1, RECQL, ARHGAP35, FAT4, AXIN1, FZD9, PTEN, ERCC2, CDKN2B, RNF43, WNT6, ERCC1, MAPK3, PEA15, E2F1, SFRP4, APC, PTPN14, CETN2, HDAC2, ERCC3, MNAT1, FAT3, TEAD3, TDG, LIG3, UNG, FZD1, RASA1, SHC3, SHC1, PARP4, ERCC6, EGFR, FGFR4, EXO1, NOTCH4, DKK3, DVL2, CCND3, SMUG1, SOS2, NCOR2, FANCD2, WNT11, RAD54B, RAD23B, RCE1, MAP2K1, ERBB3, MLH3, CNTN6, CTBP2, MLXIP, MFNG, ATM, PPP1CA, HES1, CCNE1, TEAD1, APH1B, FGFR2, HES2, TAOK1, THBS2, FNTA, CNTN1, CHD4, LIMD1, POLE3, STK4, WNT9A, MAML3, FANCM, CDKN2A, HMGB1, FZD7, LGR5, WNT4, BAP1, RPS6, DLL1, ACVR2A, ROS1, MGA, TSC2, KAT2B, RASAL2, PIK3CB, SCRIB, CDK2, MTOR

Column: wjon-15-045-s004.docx-0-Variable
Genes (28): NTRK1, CCND1, LRP1, RB1, MAVS, CRYAB, BCL2L11, LATS1, ANGPTL4, THBS1, ABHD4, MTOR, PTRH2, NTF3, ITGA5, LPAR1, CXCL12, PDK4, HMCN1, NTRK2, ITGA8, FN1, ITGB1, MMP2, CDKN1B, KRAS, IGF1, AKT1

Column: wjon-15-045-s005.docx-0-Gene
Genes (43): FLG, SOX5, CDH17, ATXN2L, PLXNA2, DDX43, GRID1, FBN1, AXL, USP34, PER1, TTC17, DGKB, CSMD3, ANKRD30A, RINT1, PRMT8, SPTBN2, ANKAR, OVGP1, AKAP6, PKHD1L1, MIDEAS, SPEF2, MCM3AP, CIT, ATRIP, ZAN, CNTNAP4, BCAS1, CD209, MGAM, CDK12, SLCO1C1, ALMS1, DPP4, TEKT5, DMBT1, EPHA5, TRIM51, MCF2L2, SARDH, KRAS
